Source: Rummagene, which extracts columns of genes from supplementary tables. Genes are given as human symbols even where the study used another organism, and not in the table's order.

Genes (1373): AARS1 ABCA12 ABCD3 ABHD3 ABHD5 ABI3BP ABL2 ACADSB ACAP2 ACKR3 ACSL3 ACTA2 ACTN1 ACVR2A ACYP1 ACYP2 ADAMTS1 ADAT2 ADD3 ADGRV1 ADIPOR2 ADRA1D ADRB2 AFAP1L1 AFF4 AGTR1 AHI1 AHNAK AHSA1 AIMP2 AK2 AK6 AK7 AK8 AKIRIN1 AKIRIN2 AKR1D1 ALG5 AMBP AMDHD2 AMIGO2 AMN1 AMOTL2 ANAPC13 ANK3 ANKRD10 ANKRD22 ANKRD37 ANKRD46 ANTKMT ANTXR2 ANXA1 ANXA13 ANXA5 ANXA8 ANXA8L1 AP4B1 APLP1 APOC1 APOH APOL1 APOL2 APOL6 AQP3 ARFGAP2 ARG2 ARHGAP11A ARHGAP26 ARHGEF3 ARHGEF9 ARID5B ARIH1 ARK2N ARL14 ARL4A ARL4C ARL4D ARL5B ARMC8 ARMC9 ARMCX3 ARSJ ARX ASB9 ASF1B ASPM ATF3 ATL1 ATOSA ATP5PF ATP6V0D1 ATP6V1C1 ATP6V1D ATP6V1G1 ATP7B ATPSCKMT ATRAID ATXN1 AURKB AZIN1 B4GALNT1 B4GALT4 BAG3 BANK1 BANP BBOF1 BCAS1 BCAS2 BCL10 BCL2L10 BCL2L11 BCL6 BCO1 BDP1 BHLHE41 BIK BIRC5 BLM BLMH BLZF1 BMAL1 BMP2K BMP4 BMPER BNC2 BNIP2 BRI3 BRWD1 BTAF1 BTF3L4 BTG3 BUB1 BUB1B BZW2 C11orf96 C17orf67 C1GALT1C1L C1R C1orf116 C21orf91 C2CD5 C2orf42 C4BPA C4BPB C5 C6orf52 C6orf58 C8orf33 CA12 CA2 CA8 CABYR CACYBP CALCA CAMK2G CAPN12 CAPS2 CARD16 CASP1 CASP7 CATSPERG CAVIN2 CBX4 CCBE1 CCDC121 CCDC122 CCDC126 CCDC127 CCDC184 CCDC186 CCDC198 CCDC30 CCDC59 CCDC85B CCL2 CCL20 CCL26 CCN1 CCNB1 CCNB1IP1 CCNB2 CCND1 CCND3 CCNE1 CCNG2 CCNK CCNL1 CCNL2 CCT5 CCT6B CD44 CD46 CD55 CDC20 CDC25B CDC37L1 CDC45 CDH1 CDH17 CDH4 CDIP1 CDK1 CDK5R1 CDKAL1 CDKL3 CDKN2C CDKN2D CDKN3 CDS1 CDT1 CEACAM1 CENPA CENPF CENPH CENPL CENPU CEP55 CERS6 CES1 CFAP184 CFAP251 CFAP263 CFAP53 CFAP69 CFAP70 CFAP97 CFH CFHR1 CGAS CHAC1 CHAC2 CHAMP1 CHGB CHKA CHM CHMP2B CHORDC1 CHRNA10 CHST11 CIMAP3 CIRBP CITED4 CKMT1A CKMT1B CKS2 CLBA1 CLCN3 CLDN12 CLEC2B CLHC1 CLK1 CLK2 CLN8 CLTCL1 CLTRN CMKLR2 CNEP1R1 CNKSR2 CNOT4 COL11A1 COL7A1 COPS8 CORO1C COXFA4L3 CP CPD CPEB4 CPM CREB5 CREBL2 CREBRF CREM CRIM1 CRISPLD2 CRYAB CRYM CSKMT CSNK1G1 CSPG5 CSRNP1 CSRP2 CSTA CSTF3 CT45A1 CT45A10 CT45A2 CT45A3 CT45A5 CT45A6 CT45A7 CT45A8 CT45A9 CTBP1 CTPS1 CWC25 CXCL3 CXCL5 CXCR4 CYFIP2 CYP24A1 CYP26B1 CYP27C1 CYP2R1 CYP2U1 CYP3A5 DAAM1 DCAF4 DCP2 DCUN1D3 DDC DDIAS DDIT4L DDR2 DDX10 DDX3Y DDX60 DEDD2 DENND5B DENR DEPDC1 DEPDC1B DESI2 DGCR6 DGCR6L DHPS DHRS11 DHRS2 DKK1 DLGAP5 DLX2 DMAC2 DNAAF11 DNAAF4 DNAH5 DNAH7 DNAI4 DNAJA1 DNAJA2 DNAJA4 DNAJB1 DNAJB12 DNAJB2 DNAJB4 DNAJB6 DNAJC17 DNAJC9 DNAL1 DNAL4 DOCK5 DPCD DPH3 DPY19L1 DRC9 DSCC1 DTWD2 DUS3L DUSP10 DUSP8 DYNLT2B DYRK3 E2F6 EAF1 EAF2 ECSIT EDF1 EFCAB7 EFEMP1 EFNB2 EGR1 EGR2 EGR3 EI24 EIF2AK3 EIF2S3 EIF4E EIF5 EIF5A2 ELF1 ELOVL5 ELOVL6 EMC1 EMP1 EMP2 ENC1 ENDOD1 EOMES EPB41L5 EPHA2 EPHB2 ERBIN ERCC6L EREG ERO1B ETF1 ETHE1 ETNK1 ETS2 EVA1C EVI5 F2R F2RL1 FAM110B FAM117A FAM135A FAM169A FAM174A FAM199X FAM209A FAM209B FAM228B FAM241A FAM3C FAM53C FANCD2 FANCG FANK1 FBXL16 FBXO15 FBXO17 FBXO30 FBXO36 FBXO45 FBXW10 FBXW10B FDXACB1 FERMT1 FEZ1 FGA FGD4 FGG FGL1 FIBIN FILIP1 FILIP1L FJX1 FKBP10 FKBP11 FKBP4 FLNA FLNB FLRT1 FOS FOSB FOXA3 FOXD3 FOXD4 FOXD4L1 FOXD4L3 FOXD4L6 FRAS1 FRK FRMD4B FRS2 FSAF1 FSTL3 FZD2 GABARAPL1 GABBR1 GADD45B GADD45G GAL GANAB GAS2L3 GATA2 GBP1 GBP2 GBP3 GCM1 GCNT2 GCNT3 GDA GDAP1 GDF9 GEM GFPT1 GFRA1 GIMAP2 GINS4 GK GKAP1 GLA GLCCI1 GLI2 GLS GLYR1 GMCL1 GMCL2 GOLIM4 GOSR2 GPATCH2 GPATCH4 GPBP1 GPNMB GPRASP3 GPRIN2 GPRIN3 GPX2 GPX8 GRB10 GREM1 GRHL1 GRIP1 GRPEL2 GRTP1 GSKIP GTF2H1 GTF2H3 GTF3C2 GULP1 GXYLT1 GZF1 H1-0 H2AC20 H4C3 H4C8 HACD4 HAUS6 HAVCR1 HBEGF HBQ1 HCCS HDAC9 HECA HELQ HEXA HEY1 HGD HHEX HIKESHI HILPDA HK2 HLA-DMA HMG20A HMGA1 HMGA2 HMGCS1 HMOX1 HNRNPA1 HNRNPA3 HNRNPD HNRNPH2 HOMER1 HOOK1 HOXB3 HOXC10 HOXD1 HPS5 HRH1 HSD17B8 HSF2 HSP90AA1 HSPA12B HSPA1A HSPA1B HSPA1L HSPA4L HSPA6 HSPB8 HSPBAP1 HSPD1 HSPE1 HSPE1-MOB4 HSPG2 HSPH1 HTRA3 HYI HYPK IAH1 ICMT ID3 ID4 IER3 IER5 IFI27 IFI44 IFI6 IFIH1 IFITM10 IFRD1 IFT22 IGF2 IGFBP6 IL11 IL15 IL1A IL1R1 IL20RB IL6R IMMP2L IMPDH2 ING1 INHBB INO80C INS-IGF2 INSL4 INTS1 INTS6 INTU IP6K2 IREB2 IRF4 IRX5 ISL2 ITGA3 ITGB8 ITPR1 JADE1 JMJD1C JMJD6 JMY JOSD1 JUN KANSL1L KATNAL2 KATNBL1 KBTBD2 KCNE4 KCNH1 KCNJ2 KCNMA1 KCNMB3 KCNS3 KCNT2 KDM2A KDM4A KDM5C KDM6A KHDC4 KHK KIAA0513 KIAA1217 KIAA1549L KIF14 KIF20A KIF4A KIF4B KIF9 KITLG KLF4 KLHL24 KLHL25 KLRC1 KLRC2 KLRC3 KLRG1 KNL1 KPNA5 KRCC1 KRT19 KRT34 L3HYPDH LACTB LAMP2 LAMTOR3 LCN2 LENG9 LEPROT LEPROTL1 LETMD1 LIAT1 LIF LIFR LIPT1 LMAN1 LMAN2L LMO7 LOC100653049 LOC102723655 LOC102723713 LOC102723728 LOC102724159 LOC728392 LONRF1 LOXL2 LRIF1 LRP8 LRRC27 LRRC8B LRRC8C LRRIQ1 LRTOMT LSM10 LXN LY96 LYPLA1 LYRM9 LYSET LZTFL1 MACF1 MAD2L1 MAFF MANEA MANSC1 MAP1LC3B MAP2 MAP2K5 MAP3K7 MAP7D3 MAPRE2 MARCHF4 MATCAP2 MBLAC2 MBNL2 MBOAT7 MCM4 MCRIP2 MCTP1 MDC1 MDH1B MED30 MEIG1 MEIOB MEST METTL1 METTL16 METTL21A METTL4 MEX3B MICAL2 MICB MIS12 MKI67 MKKS MKNK2 MLF1 MLLT10 MLLT3 MLPH MMACHC MMD MND1 MOK MORN2 MOSPD1 MPI MPZL3 MRPL18 MRPL19 MRPL33 MRPL58 MSX1 MTCH2 MTF1 MTF2 MTHFD2L MTM1 MTX3 MUC12 MUC13 MVB12A MX1 MXD1 MYBL1 MYEOV MYO5B MYPN MZT1 N4BP2L1 NAA16 NABP1 NAGLU NAP1L2 NATD1 NBN NCAPD3 NCBP2 NDC1 NEDD4L NEK1 NEK11 NEK6 NETO2 NF2 NFATC1 NFIL3 NFKBIZ NGF NIPSNAP3A NKAIN4 NKX3-1 NLE1 NLK NLN NLRP1 NOA1 NOB1 NOCT NOL6 NOMO1 NOMO2 NOMO3 NOP14 NOP58 NPHP1 NPM3 NPR3 NPTX1 NPY4R NPY4R2 NR2F2 NR4A1 NR4A3 NRBF2 NRG1 NRP1 NRP2 NSD1 NSMCE3 NSUN4 NT5C NTAQ1 NUBPL NUDT13 NUDT15 NUDT18 NUFIP2 NUP58 NUPR1 NXPE3 NXT2 ODAD4 OIP5 OLFML2A OLR1 OSBPL3 OSCP1 OSER1 OSGIN1 OSR2 OVGP1 OXTR P2RX5 P3H4 PAG1 PAIP1 PALLD PAPOLA PAPPA PAPSS2 PBK PBLD PBX1 PBX3 PCF11 PCID2 PCLAF PCOLCE2 PDCD11 PDCD2L PDCD5 PDE10A PDE12 PDE4B PDGFA PDIA4 PDIK1L PDPK1 PDZK1IP1 PEA15 PEG10 PELI1 PELI2 PELO PET117 PEX19 PFAS PFN1 PGF PGK1 PHF12 PHF19 PHLDA1 PHTF1 PHTF2 PIBF1 PICALM PIERCE1 PIGA PIGH PIGW PIP5K1A PIR PITPNA PIWIL2 PLA1A PLA2G4C PLAAT4 PLAU PLBD1 PLCL2 PLEKHB2 PLEKHH2 PLGLB1 PLGLB2 PLRG1 PLSCR4 PMAIP1 PNISR PNPLA8 PNPO PNRC2 PODXL POLE2 POLL POLR1B POLR1G POLR3H PORCN PPAN PPIL6 PPM1B PPM1D PPP1R14A PPP1R15A PPP1R15B PPP1R3C PPP2R1A PPP2R2A PPP2R2D PPP2R3C PPP2R5A PPP3CB PRC1 PRDM4 PRDM6 PREPL PRIMPOL PRKAA2 PROSER1 PRR15 PRR5L PRTFDC1 PRXL2C PSENEN PTBP3 PTCH1 PTGER4 PTGES PTGES3 PTGR3 PTGS2 PTHLH PTPDC1 PTPN2 PTPN20 PTPRG PTPRR PUM3 PUS1 PUS3 PWP2 PWWP2A PYCR1 QKI QTRT1 RAB12 RAB15 RAB22A RAB23 RAB30 RAB38 RAB39B RAB5A RAB9A RABL2A RABL2B RACGAP1 RAD18 RAD23B RAD51AP1 RAET1G RAET1L RALB RAN RANBP6 RARRES1 RASD1 RASGRP3 RASSF6 RBBP6 RBCK1 RBM15 RBM24 RBM8A RBMX RBMXL1 RBPMS RCAN1 RCAN3 RCHY1 RDH11 REM2 RETREG1 RFC5 RFLNB RGCC RGL1 RGS16 RGS2 RGS20 RHNO1 RHPN2 RIMKLB RIMOC1 RIOK3 RIOX2 RIT1 RLF RLIM RMND5A RNASE4 RND1 RNF103 RNF11 RNF144B RNF213 RNF43 ROPN1L RORA RP2 RPL10 RPL15 RPL22 RPL22L1 RPL28 RPL31 RPL36A-HNRNPH2 RPL4 RPS28 RPS6KB2 RPUSD4 RRAGC RRAGD RRM2 RRS1 RSKR RSRC2 RSRP1 RTCB RYBP S100A6 S100P SAA1 SAA2 SAA2-SAA4 SACK1D SAMD11 SAMTOR SCCPDH SCD SCML1 SEC22B SELENOP SERBP1 SERF2 SERP1 SERPINB7 SERPINE1 SERPINF1 SERPINH1 SERPINI1 SERTAD1 SESTD1 SETBP1 SFRP1 SFRP4 SGMS1 SGMS2 SGTB SH3BGR SH3BP5 SHCBP1 SIX1 SIX4 SKIL SLAIN1 SLC10A4 SLC16A6 SLC22A4 SLC25A25 SLC25A33 SLC26A2 SLC31A1 SLC35G1 SLC39A14 SLC39A9 SLC40A1 SLC44A3 SLC46A3 SLC5A3 SLC6A6 SLC7A9 SLITRK5 SLPI SLU7 SLX1A SLX1B SMAD2 SMAD5 SMCR8 SMU1 SNAI1 SNAI2 SNAP25 SNAP91 SNIP1 SNRPA SNRPD1 SNRPG SNX16 SNX17 SNX18 SNX5 SOCS6 SOX2 SOX9 SP100 SP2 SPA17 SPACDR SPARC SPART SPATA17 SPATA4 SPDYA SPEF1 SPOCK1 SPOPL SPRY4 SPX SRPK1 SRPRA SRPX2 SRSF1 SRSF5 SSBP2 ST6GAL1 ST6GAL2 ST6GALNAC4 ST8SIA4 STARD7 STAU2 STEAP3 STIP1 STK17A STK17B STK3 STK40 STMN3 STRA6 STRADB STRN STX11 STX3 SUCLG2 SULT1A4 SUPV3L1 SYNCRIP SYNPO SYNRG SYT11 TADA2B TAF15 TAF1D TAF7 TAF9 TANGO6 TARBP1 TASP1 TBC1D15 TBC1D8B TBC1D9 TBPL1 TCEAL9 TCFL5 TCP1 TCTN1 TDRD6 TENT4B TENT5A TENT5C TES TGDS TGFBI TGFBR1 TGIF1 TGS1 THAP1 THAP10 THAP2 THBD THG1L THOC1 THOC6 TICAM2 TIGD3 TIMP4 TKT TLCD1 TLCD4 TM2D2 TM4SF18 TM4SF20 TMCC3 TMED1 TMED5 TMED7-TICAM2 TMEM101 TMEM106B TMEM144 TMEM158 TMEM168 TMEM169 TMEM177 TMEM183A TMEM209 TMEM38B TMEM41B TMEM45A TMEM67 TMOD1 TMOD2 TMPO TMT1B TMTC3 TMX3 TNFRSF10D TNFSF10 TNKS TNKS2 TOB1 TOP2A TOR1AIP1 TOR1AIP2 TP53BP2 TP53I11 TP53INP2 TP53TG3 TP53TG3B TP53TG3C TP53TG3D TP53TG3E TP53TG3F TPK1 TPM1 TPX2 TRA2B TRAPPC6B TRIAP1 TRIM2 TRIM22 TRIM26 TRIM31 TRIM36 TRIM52 TRIM7 TRIM9 TRIML2 TRIP11 TSC22D2 TSHZ1 TSHZ3 TSPAN14 TSPAN19 TSPYL2 TSPYL4 TTC27 TTC33 TTC7B TTK TTLL12 TUBB TUBB2A TUBB3 TULP3 TUT7 TXNDC5 UBAP1 UBD UBE2B UBE2C UBL3 UBQLN1 UCP2 UCP3 UGT1A1 UGT1A10 UGT1A3 UGT1A4 UGT1A5 UGT1A6 UGT1A7 UGT1A8 UGT1A9 ULBP1 ULBP2 UNC119B URB1 USF3 USP12 USP43 VAV3 VCPIP1 VEGFA VEGFD VMP1 VNN1 VPS26C VPS36 VPS37A VPS37B VPS54 VTCN1 WARS2 WASHC2C WDPCP WDR19 WDR33 WDR4 WDR47 WEE1 WSB1 XPO4 YKT6 YTHDC1 YTHDF3 ZBTB1 ZBTB10 ZBTB21 ZBTB44 ZBTB5 ZCCHC10 ZCCHC14 ZCCHC2 ZEB2 ZFAND2A ZFAND5 ZFP1 ZFP36 ZFP37 ZFTRAF1 ZIC5 ZKSCAN5 ZNF114 ZNF143 ZNF165 ZNF180 ZNF222 ZNF239 ZNF267 ZNF273 ZNF280A ZNF280D ZNF33A ZNF33B ZNF425 ZNF473 ZNF503 ZNF547 ZNF559 ZNF561 ZNF57 ZNF573 ZNF614 ZNF638 ZNF670 ZNF77 ZNF789 ZNF92 ZNHIT6 ZSCAN9 ZUP1 ZZZ3
Column: Table_2.xlsx-Different_Gene-Gene_Symbol
Caption: 1422 differentially expressed genes were identified with 904 genes up-regulated and 518 down-regulated ( **Supplementary Table S2**)  Differentially expressed genes from microarray in shMETTL7B-A549 compared with shCTRL-A549 cells  Click here for additional data file

Genes (21): ANXA1 BIRC5 BMP4 CCNB1 CCND1 CDK1 CDKN2D CREM CXCL3 EGR1 F2RL1 HDAC9 IL15 JUN PPP2R1A SFRP1 STIP1 TMT1B TNFSF10 TOP2A ZFP36
Column: Table_1.docx-0-Gene
Caption: Real Time PCR System. The primers sequences used in this study were listed in **Supplementary Table S1**  Primers used for real-time RT-PCR  Click here for additional data file

Paper: PMC7059849
